Paper: PMC10104878 (part 55 of 99)
Source: Rummagene, which extracts columns of genes from supplementary tables. Genes are given as human symbols even where the study used another organism, and not in the table's order.

Column: 41419_2023_5788_MOESM3_ESM.txt--Unnamed_276
Caption: on five independent GBM expression datasets for all the human TFs [33] (Supplementary Table **S2**)  Supplementary Table S2
Genes (482): RGR ITGB3 CHTF8 WNT6 KRTAP19-3 CACNA1F PRLH ANO9 DUSP9 CAMK2N1 ADGRB3 BEND3 PTGER3 CACHD1 VEGFD CYLD ABCC6 TNNI2 DRD5 KCNIP2 BID EIF1 GLRX2 ROGDI NAA50 MYBPC3 HDAC6 TRAF3 LZTS1 ZNF646 UCP3 UBA6 ODAD2 MICU1 HAND1 LGALS2 CD200R1 NAGA GNB2 CD6 COX19 MS4A6A MTMR2 CAMK2D ZNF23 PTPN6 SLC66A2 RFPL3 SCN4A NAP1L3 SNAPC5 KRT23 BRD4 SPDEF SLC6A17 TTI2 PARP6 UPB1 SDC2 POMC SLC34A3 CRABP2 GPR156 COL6A1 SSBP1 MEGF11 AGPAT4 DCAF16 UBR4 SCN1B TP53AIP1 IL7R PARP14 PRMT8 RARA ZNF227 CCDC9 RBIS SSX1 SPPL2A SHD VTA1 USH1C KDM4B GRIA2 PLA2G12B FGF22 CAMTA1 RAB32 THRA PEX13 PDE6B PRCC UBQLN2 H1-7 ELK1 DYNC1LI2 KLHL29 HSF4 DSC2 ATOSB MED17 CNGB1 GPATCH3 ACLY ZPR1 SLC6A4 CD300LB NAT14 SMARCC1 ITIH1 SLC12A3 SLC16A5 MED25 EFS FAM8A1 VPS54 SAR1A RLF ALOX12B CIMAP1D MST1R ESAM IQGAP1 NCF2 DHX15 DMWD IFITM3 ATP2A1 SERPINE1 AP3D1 ARMC8 TMEM254 KPNA6 ARFGAP1 HYAL1 PRSS33 PJA1 CR1 ZCCHC3 GNL3 POP1 SLAMF1 MEP1A PLAA ANKRD46 RBBP7 ITPRID1 HJURP WDR45 SPIRE2 RNF6 KLHL4 HOXD13 ADH1C DHX40 RAB25 AAMP CROT APOOL PEX11B ST6GALNAC3 HSD17B2 IL36RN HSPBP1 PHF21A HPX E2F8 MADD PRRX1 KCNJ1 PASK EVPL SOX8 AMN ETV4 TMEM190 GSTK1 ZNF24 KNG1 CHRND PLD3 GALNT16 CLCN7 FNDC9 DRD4 ALDOB SAPCD2 SDK2 L1CAM TOX4 CD37 BRD8 RASL10B C1orf162 SPATA31G1 ADAM17 PRPF18 NECAP1 SYTL4 KLK2 CLDN18 MRAS DDX3X THBS1 ZNF675 RBP3 TIMM29 ATP5F1A CRP UAP1 EMILIN1 ARHGEF16 EML3 PHKA2 SNRNP200 AHSP WNT11 E2F5 AHSG PROX1 PHF7 RHOBTB1 KDM3A MAPT TPD52L3 GZMA VGLL1 ZNF92 TPO PIKFYVE TLE5 PEX11A MMP11 CPXM2 CRCP GALT MIGA2 CLDN15 FTSJ1 SLC9A2 TGDS NUP62CL KCTD7 TMEM121B EFCAB11 RICTOR ZSCAN32 INPP5D ALPI CYP19A1 CSF3 IAH1 MYADM CRNN TUBGCP4 GP1BB TSPO2 B4GALNT3 MTA2 SMPD2 RRP8 SSX5 COL27A1 ZNF467 SLC6A7 DPP7 LBX1 CSF1 AVPR1A LAMA2 GIPR DENND1C TLR8 CEP250 SLC7A13 FCN2 NAB1 DTNA MIER2 CACNG6 DPP10 RNF186 LRSAM1 ATXN7L1 ARL15 GUSB ACOT7 CRHR1 DOCK6 ATF2 FAM107B PSG3 MRPL47 GHRHR TAS2R1 TNIP2 RGS20 MAP4K2 PTPN18 NRSN2 MINK1 SLC25A35 GHITM GPR143 GTF2E2 PI3 ZBED4 TMEM52B ZNF180 ARHGAP10 WDR12 GJB5 FZD1 RXYLT1 PADI1 LY6D ANKRD11 RNF14 LLPH MBD2 RBBP4 TMPRSS6 FAM222A SCTR ANAPC10 SRM URB1 MGAT5 KIF14 P2RX5 KRTAP8-1 ARHGEF17 ZBTB33 SLC4A2 ZBTB32 TGS1 LNPK RBBP8NL DHODH RAB26 SORBS2 DPEP1 AGO3 SSTR3 TP53I11 ITLN1 FBXO28 PPP1R3A KLK4 MTF2 PAQR5 FGF7 CSMD1 INSR ANXA2 PIK3CG GDF5 FAF2 FXYD3 B3GNT3 TOPORS ASAH2B CAPNS1 SQSTM1 TRPM2 KAT7 FAN1 AMHR2 TAF5L ZNF71 SLC25A20 KLHDC8A AIMP1 NOS2 CCL17 YIF1B DHX57 WNT1 NEFH PSMC4 CHTF18 CORO7 LAMA4 STK40 PRSS22 NSG2 NOC4L C5orf22 ACRBP ZCCHC10 CDCA7L FGFR3 GIT2 BAZ2B GRM1 PLXND1 CHD9 BSG TNPO2 PSMD5 ATG2A ARR3 TXLNG RPS6KB1 BTNL2 KLF12 ZNF189 MZF1 MRPS12 ZMIZ2 PYY PITPNC1 CPB2 MCM10 SSTR2 SLC39A1 CELA3A CLCN4 CLEC3A ZSCAN18 YBX2 PPP1R8 PBDC1 RARG KRTAP5-9 CDH4 RIGI CEP128 MYOZ3 EPAS1 MORC2 ZNF619 GATA2 NCR1 RUSF1 CAPN12 DAZL CLSTN3 SNAPC2 KRT83 FLYWCH1 GEMIN4 IRF6 CARD14 RNF138 SQOR UBL3 HAO2 GRK4 KCMF1 ITPRIP ABHD2 UBTF LSM11 SPACA4 IL13RA1 EHD2 EIF5B RPS6KB2 AMBP TRIM31 NELFCD XIAP ARHGDIA OCRL AMBN HNRNPR EHD1 RAB8B PTCD2 GYPB CMTM1 ZNRF4 RAE1 RHCG UCN3 RAB6B GDF3 LENEP SPSB3 TP73

Column: 41419_2023_5788_MOESM3_ESM.txt--Unnamed_277
Caption: on five independent GBM expression datasets for all the human TFs [33] (Supplementary Table **S2**)  Supplementary Table S2
Genes (483): DDX3X CD7 TIMM13 RO60 PPP1CC EPAS1 DYRK1A PHLDB1 RAPSN KRT19 FAM219B NDRG1 CNNM3 TGM1 TTC36 BUB1 CAVIN1 HGF ATP8B3 TXNDC15 C1R LAMP1 SLC6A5 HES7 SET CDH16 WNT6 SLC6A18 ABTB2 CPN1 RABGAP1 MAPKBP1 ZBTB33 RPL7A SERPINB6 TRIM17 ORMDL2 ALPG RHAG IRAK2 BAG3 DNAH3 RFX2 PEBP1 ASB1 EIF3K SERPINB8 MAP7D2 CDK10 DELE1 USP46 SERPINA1 GPR25 SCT HOXA2 DISC1 ZNF281 SLC45A3 BEX4 CFAP410 HEXB AVP DKK4 CLDN18 KIAA0319L PRRG2 GOLGA8A NDEL1 SEC23B NR2E3 PPIL1 NCOR1 FPR1 FGF18 SLC9A2 ARHGAP10 NPM2 TCF3 IFNB1 SLC28A1 MCM10 EXTL1 ERAP1 PYY EMILIN2 ABRAXAS2 AKT1 QSER1 KPNA6 SRGAP3 MEGF6 PGLYRP2 BCCIP XRRA1 ELK3 FGF4 PSMD2 SURF2 EGFL7 LRP11 NCF4 ALDH7A1 ZNF112 PNCK TRIM32 KLK7 IL10 WFDC9 SPN DFFB TMEM35A TAS2R1 MPC1 MOB1A RAC1 LYPLA1 CYP4F8 ERBB3 KRT3 PRDM11 RAB33B CAPS2 COMT WBP4 STRA6 AMPD3 HSPB3 SSR1 MED29 SOX1 CREB3L4 SERPINB2 MMP11 TRIM10 ZNF771 ARHGAP32 TMEM131 ZNF805 PRKCD C22orf15 CCL13 HNRNPR TNR PLB1 SLC39A8 HDAC2 AQR GPR21 NRP1 EML2 PDPR SPDEF GRM3 CASP2 GCNT4 TP53AIP1 TIMM8B RASSF7 ZNF675 IPO9 HTN1 CALML3 NOS3 INHBA KLHL20 CLDN3 TPRKB VWA5B2 KCNK5 VPS35L ECE2 WIZ SPAG9 TGM3 SSX5 TNFAIP1 USP45 YPEL5 HUNK ESYT2 LENEP CYTH1 PGM3 FN1 TMSB10 TMEM95 PLA2G4C ZNF184 BTNL3 ARSL MTMR9 CNKSR2 ZBTB34 SUMO1 RDH16 GJA3 BMP2K UBALD1 ASIC2 ILKAP PDE2A ATRNL1 USP11 BIRC7 TCAP DDC SEC14L4 MAN1C1 MTNAP1 PHF8 LRRC8D ATP2C1 MAPK15 DUSP21 VPS26B SAYSD1 LDB1 GK2 PARP6 ST3GAL3 WDR64 NAP1L3 ABHD17C MBNL2 SPC24 SF1 CLN3 SSTR3 CEP57 DZIP1 ERC1 SAFB PHLDB3 ATP1A3 CARD8 DDB2 HDHD3 SLC2A13 NUCB1 LARP7 SEC61G CLDN6 NAT8 GFOD2 NF2 PUM2 PDLIM7 DAPK3 UBIAD1 EPRS1 ADAM9 CCDC66 CTSA TPSG1 INPP5J DNAJB5 PTBP2 MAP2K7 SPATA31E1 CEP95 KCNJ15 SYNE1 XPNPEP2 TPGS1 ASPG NXPE1 DGKI BRD7 UBE2K POU3F3 CD320 CASP1 CELSR2 RXRA TSPYL4 PTPN23 COL15A1 DPP9 CER1 LUM RHD PLS1 ASIC5 XAF1 MAT1A CASQ2 BFSP1 SSBP3 CD79A TJAP1 ADM2 CELA3B ESR1 KPNA4 CCNT2 CACNG3 PCIF1 ZNF425 DHX34 HAS1 NUP133 ST8SIA3 SLC12A5 PDE1B TMEM179B KCTD17 COL17A1 CAV3 TNIK COPS2 CAMKK2 ZNF410 PKN1 GSC RALYL DAB2 UNKL CRIP1 CACNA1I UNC50 ARHGAP5 RBM38 COL13A1 RAB3C ATP5F1D CHRD HIRIP3 ERCC4 SMDT1 KLK13 TRIM29 PARVG STAB1 ZZEF1 TRIM28 CDC40 CAMK2B VMA22 PAK5 TLE1 RNF34 ZBTB6 KSR1 NAGPA ZNF26 KRCC1 PTPN11 EIF3A NDOR1 HR SF3B2 GYPA SPINK2 CMTM3 HCN3 DUOX2 TTC22 PKP4 TMCC1 PI15 RPS6KB2 MAP3K1 SLC13A2 FBXO11 PRX HIP1 ANO9 CRP TBC1D9B MBD2 NANOS3 SNORC TRIT1 UGT1A6 PTCRA PITX3 CENPT ZNF556 SSB ESRRA SDK2 NANS ROBO2 FURIN CLEC4G ADGRL1 POU4F2 MFSD12 GFER KRT16 VPREB3 LRRC52 ST3GAL4 UPF1 EIF3M NKIRAS1 IGDCC4 ELMOD1 TPSD1 APEH H4C13 CCL22 CECR2 ADGRV1 TENT5B RGS18 CFLAR PPP2R1B ZDHHC19 COL2A1 VPS13C OTUD3 PDLIM1 PDCD1 ATP2B3 TBX10 UCP2 VKORC1 SMAP1 HOPX GGCT KLK4 ZNF565 SOS2 RS1 LARGE1 GTPBP1 L3MBTL1 ARAF PTCD3 RALA ZMYM6 DTL AVPR2 TAS2R4 TMEM92 PADI3 HERC3 CKM NONO IFITM1 NBEAL2 FKBP11 ANKRD28 ARHGAP12 LAD1 XIRP1 DHX15 PRSS23 MSMB FUT2 NFATC4 CCT6A PRDM10 RBM47 TMEM87A PCK1 TAS2R14 ZNF839 TRAPPC1 NDC1 UBN1 PCDHB14 MYOM1 RNF121 ZYG11B UBE3D TOPBP1 TMTC2 NKX3-2 TXK CADM2 ZBTB10 ZKSCAN7 GTF2B ART1 PAX4 PCDHAC1 ENG PAPOLA OSGEPL1 TKFC SMPDL3B

Column: 41419_2023_5788_MOESM3_ESM.txt--Unnamed_278
Caption: on five independent GBM expression datasets for all the human TFs [33] (Supplementary Table **S2**)  Supplementary Table S2
Genes (483): CDK16 TMEM37 RETREG1 POMT2 SLC25A22 DRC9 TAGLN2 VEGFB ABCE1 ALDH4A1 CDHR1 CD46 PDE4A ZAN HIPK3 RAB13 MDFI PKM LALBA CXCR5 SGMS1 MAL2 RBM17 TEKT5 CRYBA1 NEU3 PIGC ALDOB SULT2B1 CBX3 CDC25A COX4I2 GRM6 RDH16 HARS1 CORO1B LAD1 CSHL1 ACTR6 HPGD SOX8 EIF4ENIF1 RFX7 EDC4 LMTK1 MPL CCL17 NOL6 PARD6B RSPO4 UBE3D ECRG4 EP400 LIG1 CYTH3 SPDEF AADAC PAXBP1 PREX1 NFKBID ATP6V0A1 KIF26A ZNF266 LMO3 UPB1 DPP9 INIP CCDC38 CELA3B C14orf93 LRRC43 GNB1 BTG2 ING2 SEC24B CAPN6 AGMAT NT5C MKNK2 ZNF112 IFNA4 SYT7 MTHFS KCNJ5 GRAMD1C TSKS GRM7 LYG2 DMBT1 SUPT6H AKAP1 SWT1 FPR3 FXYD6 ILDR1 MYO16 BET1L TMED4 CHST4 PIKFYVE TULP4 ICAM4 CNMD CLSTN1 CLIP3 SEMA4A SPMAP2 H1-7 DOP1A ZNF555 WRAP53 IQCF5 GNA12 PSMA3 TRAPPC11 MFSD1 CERS6 DCTD RCE1 ARFGEF3 PCGF2 OSBP PSMA5 PRKCSH FIP1L1 CRMP1 SYNGR4 MAPK11 COMP ZBED2 WDR48 PLG CEP350 CTSS ATP6V0B POLDIP3 RBSN ZNF577 ELF5 SART3 GADD45B IL17D SCAPER SLC25A42 ACSL3 XPNPEP2 MCTP2 RAD23B HSP90AB1 HNRNPH1 ZNF416 TMED5 EIF3B SH2D4A PLA2G5 SARM1 PGK2 SLC22A6 RPS5 CDSN PRF1 CDC20B SRSF3 MGAT5 ZNF248 MLST8 KRT16 FAR2 TRIM62 TMEM165 DNAJC12 TMEM98 SLC7A4 SEMA7A SPN FUS TDP1 GSC DLX4 TIAL1 TBX5 TEX13B NOP16 KHDRBS1 BTBD8 SPATS2 STAR LRFN2 EIF3H ASB9 MTDH MRRF MVK SH3GL2 MMP14 LIMA1 ARRB2 CNOT4 LRTM2 ARMCX2 ABCF2 HMX1 PARP9 ETNK2 AFF1 ARVCF CDK19 PCDHGC4 ENTREP1 GP6 CTPS2 CSNK1G2 PDPK1 KRT20 ADAM11 BTF3 GATB SPTBN2 TSPAN6 CD19 RFNG SUV39H2 BCAS1 PPP1R15B ST3GAL2 PIGT MARK2 CKAP2L HDAC1 C1S NCR1 ANPEP TRAM1 TAS2R41 LIPT1 CSF3 EIF4EBP2 MLN SLC16A11 REM1 DHRS2 IL13 CCDC9 MID1IP1 MBD1 SRP72 NME8 PNMA6A PRKD2 ORC6 C7orf25 HTR1B TBC1D19 BARD1 KCNK7 NPY UTP23 MTUS2 UBA6 SRRM2 LRRC4 ANAPC2 ADGRD2 GLE1 DDX25 UMPS CYTH4 CCR3 UBALD2 ADRA1A ECEL1 KLK6 MAGOH NUCKS1 COG3 ATP6V0C PLOD1 UPK1B CEMP1 SPINK5 LBX1 ARSF SPATA31E1 BUB3 ANKRD1 SLC8A1 BRICD5 SPSB3 HROB RGR CST8 MTPAP CHRD VARS2 CCN5 ZNF516 LCP2 NYX MSC ALG9 CKAP2 LDB3 CHD2 CYP27C1 MICAL1 VXN SHANK1 TM9SF4 NIN TNFRSF11B CCT8L2 P2RX4 PTCH1 ZNF92 ADAP2 PCDHB7 XRN2 PTPN13 ADA2 ESPL1 POMK MTMR3 FRMD8 ADPRH GOLGA6A TMCC2 RBM8A FUT5 FGF6 KLK2 CR2 NOL4 HAL KLHDC10 TRA2A NIPAL2 NGEF CD79A USP49 ACAP1 TIFA PXN NOP14 HES6 POMGNT2 BCAT2 CLDN7 RAVER1 SCN3A NCAPH LLGL1 SMAD6 DLG4 ARF4 MISP XRCC1 ARHGEF18 EIF4E2 ARF6 TLE3 TRIM25 PRDX6 CLEC3A CAV3 PKNOX1 KCTD14 OSGEPL1 CXCL8 LAMC2 CSPP1 KCMF1 TTC36 MUS81 RSPH3 PAX9 GEMIN4 SCLY NR2C1 TNFRSF12A SQSTM1 KRT36 CYP8B1 GPR32 LRRC4C CDK13 TIGD3 AZU1 SUGP1 P2RX3 ADNP2 TXNDC5 HS2ST1 SNAP23 STING1 STX11 SPEM2 SHC1 ZNF200 IL32 CPN1 KRT33B DOHH ALCAM SOX1 CNN2 TRIM31 MBNL2 IRAK1 DNAH11 OAZ2 CPAMD8 CAPG SCNM1 TBL1X ITGA5 ARMC5 ST3GAL4 LIPE LAP3 TBC1D8B LARGE2 ZNF609 YBX2 EPN1 COL2A1 SHLD1 GKAP1 CLINT1 DMRTA1 SPEF1 CHCHD7 TRIM50 TJP3 B4GALNT3 ICOSLG ASCL3 RPAP1 PLXNB1 TRIB3 TSGA13 CBR4 GPR37L1 AQP8 NUP153 LRFN3 ALOX5 L1TD1 HOXD12 IER3 FMNL1 MAP1A CALCA CLSTN3 COL8A2 HPS6 RIPK4 RPRD2 ACTL6B SYNPO2L NAA35 PHACTR3 RASSF1 RNF220 DOK6 TSR1 UGT1A6 HIRIP3 PANK1 TDRP NWD2 DCAF7 CAVIN3 DCD CCT5 FAN1 DIDO1 MVB12A IL17A RASSF4 REG3A ATF2 PAPPA ACSF3

Column: 41419_2023_5788_MOESM3_ESM.txt--Unnamed_279
Caption: on five independent GBM expression datasets for all the human TFs [33] (Supplementary Table **S2**)  Supplementary Table S2
Genes (475): FXYD3 LMTK2 POFUT2 DNAJC10 SELENON HTR2B ZNF384 PBXIP1 UNC45B ZNF496 G2E3 KCNMB2 ASB10 GLB1 CA1 GSPT2 PRSS36 CAGE1 C5AR1 SPAM1 MED13L SPAST CTDSPL2 FHIP2A GRM2 PLPBP NECAP2 ENHO VSX1 ZNF704 CNPPD1 OGFOD1 PPIF MYO18B SPTB HERC2 SPN ASIC4 DENND1C EML3 DPH7 PPFIA4 RAC3 SLC10A3 SPECC1 HIVEP1 MTNR1A MAGEL2 ITGA3 SAMD10 FUT7 L1CAM FER BMP2 TRIM17 INSL3 GNAT1 HTR4 GAS2L2 GOLT1B FREM3 CHFR FAM117B NOVA1 AKT1S1 PITPNM1 PAIP1 RIOK3 GUCA2B DBT CENPT GNAO1 MUC13 RPRD1A PDE10A GSC2 CEP350 ACP4 CCL22 GABARAPL1 SCAMP5 ANG STOX2 HNF1B BORCS6 RAB11FIP4 CPNE7 SAMHD1 ZFHX2 H1-1 STAT5A HNRNPM ZNF503 MS4A4A KDM8 BUB1 RYK MBNL3 GPBP1 AXL RBM48 TMEM131L FOXO4 SLC75A1 DUSP21 EIF4E LCN12 SMPD2 PPP2R1A NECTIN1 PRPF8 LONRF3 RNF17 FNBP1L TRDMT1 PELO BGLAP PI15 CDH17 ZNF268 TRPC4 RHOA FSD1 PEPD SLC7A4 UNK CLEC16A SNAPC5 VEGFD AFG2B AMOTL2 FCER2 LFNG RGL2 CASP4 KYNU IL37 ABCB5 BCL7C CBLN1 STAR ACADVL TOB2 NR6A1 GSPT1 ZNF227 JPH3 ZNF221 RPL15 ZNF365 CDCP1 NFAT5 HSPD1 SPACA1 AUNIP SVIP COA4 TERF1 HNRNPL TTLL3 SNPH FKBP5 TUT4 TXNDC11 MAGOH ELP2 REG3A SUPV3L1 TAC4 DEFA4 KLHL24 GEMIN6 PLAT PRPF31 UPK1B EPB42 RASA3 FLRT1 REN SIX3 CRYGC TJP2 DHTKD1 JOSD2 COG5 TSPAN1 TCF3 MKLN1 FILIP1L EDDM3A IFI16 GNG5 SH2D1A SHKBP1 TMEM63A ORC4 IPO13 GINS2 ZNF385A HMGN5 MARS2 TSC22D2 PLA2G1B FSTL4 ACP1 ATP2B3 CAND1 NFYB ACSL4 MTF2 DDRGK1 FBRS CDH15 PEX1 RPN2 ZNF669 RNF150 ATAD3B GTF2F1 SGCA ZNF117 ZSCAN2 CUEDC2 MICU3 BCL2L1 SLC25A40 TARDBP AP1M1 SYT13 NCR3 GET3 BPIFA1 ZNF442 LHX3 ARF6 KCNK17 KLHDC2 TACR1 TNFRSF13C UBXN6 S100A10 MED12 ZNF423 BTN3A1 BPTF KDM4B SP140L GSDMC CSF2 RARA CCDC146 BARX1 CARD10 VDAC3 DNAJC6 TMPRSS6 TMEM243 CBR4 MLEC TIMP1 FRMPD1 NADK KRT35 ZNF646 ASAP2 CST1 KLHL18 FHL1 TLR9 NUMBL HAND1 LCK IRF3 NACA2 ARHGAP35 ARHGDIB RBM22 MLLT1 C8orf74 TRIM46 DSTYK RHOF XKR4 GPX8 UCP1 MNMIP1 SETBP1 RIF1 HID1 RBM28 TMEM97 PDC HSPH1 PCDH1 PTGER1 DHODH YBX1 UBE2A ADO SAA1 EVA1A KRT9 CCDC197 MIF4GD SUPT6H ADRA1D NUDT3 GPR45 ATP10B WDR6 NKRF PPP3CB DRAM1 TNK1 KLHL23 CYBA SHOX2 B3GNT3 PCNX1 GATA2 DMRTA2 WDR25 ASPH CACNA1C CYP26B1 ASCL1 GUCY1B1 CBLL2 PEX7 ATP2C1 IDE TRAF2 LPAR3 MXRA5 HIC2 CCR8 LRP1B SNX27 RANBP2 SH3RF2 ELOVL1 CRACDL ASGR2 CCDC88B CBX1 LIMS1 SLC12A9 FLT3 FAM3A C14orf180 ESYT1 AVPR1B CETN3 ARIH2 HDAC3 POGLUT3 ZNF154 RPS6KB2 SLC18A3 PRAME CLK1 CD177 CREB3L1 ANKRD53 AGPAT2 NANOS2 SPP2 HCFC1 DTNB TRIM9 DNAH11 SMARCA4 UQCRH BICD2 ASAH2B PGC TMEM9B CEP44 SFRP5 NXPE1 SLC25A42 RHAG LARGE1 USP18 VANGL2 SRSF6 GABRR2 EVI5L CRELD2 CTAG2 FAM186A HNRNPUL2 RAI1 IL4 SIGLEC8 ZFPM1 SRPK3 RNF8 PEX11B TGM6 PIK3R2 FHOD3 FGFBP1 TBC1D22A ZNF846 GDPD2 RGS5 MSC DUSP23 LIPT1 PPP2R2C MPPED2 ITGAV SQOR VMP1 RWDD1 PSG3 CCDC167 NOP58 BRME1 BGN SLC17A4 DKC1 ATP6V1B1 PSAP GABBR1 FBXO27 FMO3 NKX1-1 DUX1 DLX3 TAF8 FAM241A FBXO28 MST1R INPP1 SMARCA5 MMP25 MYH3 GPM6B MDH1 ATP5F1B DMBT1 TGFBRAP1 U2AF1L4 CETP ZBTB18 WDR47 UEVLD OSTC SSTR3 KCNQ4 LRRC74A ATRNL1 DEPDC1B HNRNPU SS18 HMBOX1 DNM3 GSTK1 SERPINA10 LIPF KIAA1755 NIPBL GLS2 CACNA1E RFPL3 CSH1 CARM1 NXPE4 NEUROD4 FAT2 ATMIN FBL WDR1

Column: 41419_2023_5788_MOESM3_ESM.txt--Unnamed_280
Caption: on five independent GBM expression datasets for all the human TFs [33] (Supplementary Table **S2**)  Supplementary Table S2
Genes (475): TCN1 NOP58 GUCA2B IL17C NPAT SPTB ARL4D AP4E1 CHST4 FSTL3 FRMD1 PLK5 FAAH2 CBY2 CSRP3 FUT7 PIK3C2G MAPRE3 ZNF331 GPR173 LHX5 CACNA1H KCNK3 GNL1 PPRC1 SRCAP NDFIP1 WNT5B HTR3B ZNF281 SPTBN2 C2CD2L RAPGEFL1 MIER2 CHID1 H2AC4 RIF1 MAP4K5 ARID2 PTGES2 NCOR2 NCOA4 PLAAT3 SRD5A2 MADD ADRA1D GLE1 CCN4 PRPS2 KCNH6 WDR41 RPN2 MID1 EPHA1 PEG10 RELT EFCAB14 USP46 CRHR1 CCDC9B BOK ANKRD2 FXR1 CD5 BRCA1 PDHA2 TRMT6 PPP1R18 PHLDB2 BMP10 H1-10 STXBP6 POP7 R3HDM2 PFKFB2 TNK1 NAMPT SSTR4 ZBTB47 WDR73 CTIF MCM3 PON3 SAMD3 MMGT1 RARG UNKL MYH13 IFNLR1 HBE1 ZFR SNRNP40 GHRH ITGA2B PNMA3 PSMD4 NVL CYTH1 NSRP1 TOP2B EDA BEGAIN KCTD17 LAIR2 LSM7 PSMA4 LARGE1 PTPN23 MTERF1 ABCC10 SF3B2 SMARCAD1 PIK3C3 MVB12A MAPK4 KPLCE ATF7 OSTM1 GYS1 SEMA4G ZNF112 GPRIN1 NADK MAP3K13 GPR78 TBX4 PLAAT4 CEP63 WNT9B RECQL5 C2CD4B RDH14 RALGAPA1 ASAH1 ACSL4 XRN2 KLHL23 EPB42 ATXN2L MAPK9 FMR1 TRIM31 TBL3 CD19 IQGAP1 DNASE1 MAGEB3 GJA8 ADM2 RAD17 ALDH6A1 LLGL1 AZIN1 HSPA13 OPRPN KRT6B MAP3K10 PRSS3 FANCD2 ABCA6 NPM2 FAM186A MICOS10 SGSM1 MRPL17 SNTB2 FIP1L1 TACSTD2 IGFALS GPN2 P3H1 TRMT1L CRK PPFIA2 PRKCB CASP9 HOXB4 MISP RHOD CHST6 SHH KLF12 BTBD3 NTN4 DDX3X MIER1 OTUD4 PPP4C HDHD5 TMX1 SLC6A2 SEMA3F FHL5 SHROOM2 SLC25A30 PDE4A ZFP1 BMP1 ZC4H2 EFNA2 TTC28 S100A14 RAB27A CD180 ANKRD60 SEC63 SCN3A CD80 SPOP FBXO21 CYTH4 TM7SF2 CYP2C9 YWHAE PKP1 DSCAML1 CASP6 DCAKD SLC22A23 SLC13A2 RFX1 ADRB1 KLHDC10 GYPB POU2F2 MYOC ATP4A DEPDC1B PHOX2A RHBG AFF2 SPRR1A ZNF771 CYP2A6 GIT1 DEFA5 ZNF649 SLC27A1 IFNGR2 WASF3 PTCH1 CMTM7 COMT NFRKB RHOT1 RBCK1 AUTS2 SMIM14 MAGEF1 RARRES1 HNF1A CCDC14 PPL GULP1 TTC38 BEX1 DAP3 GAD1 UBE2L6 ZNF557 CENPN PPFIA1 BCR TRIT1 ISM2 SULT2B1 FAM149A UBALD2 MOB1A RPS6KA4 CBS GABRB3 KMT2A CDC123 SIN3B SOCS1 CDH15 CFP PLCB3 SHFL CLDN7 EPN1 CRLF3 RTEL1 NOS1 RNF186 SDR9C7 SLC5A5 UBE3A LCLAT1 GPR75 NDRG3 SPIB ARFIP1 BCAM TSPAN32 CACTIN MASP2 COIL FXYD6 LPIN1 DOK6 EPS8L1 NPR3 TOP3B TMEM258 TMEM63A LINGO1 CST7 COL6A2 ITGA4 NUTM1 TNNC2 GPR135 HTR3A HECW1 EMILIN1 STXBP1 CST6 TAPBP ATP6AP2 NOP56 SPIRE1 RCAN3 PLCB1 PRSS12 BSG MGRN1 CSNK1G2 RARS1 MMD2 HDC EVA1C TPRN MARK2 MEGF10 SPNS3 MAP3K3 ADAMTSL5 FADS2 ACSM1 ANKS1A TNKS BBIP1 SH3BGRL3 BORA BCL7B ZNF451 HDAC11 ADRA1B USP14 KHSRP NFIA ESYT1 ZDHHC18 NOX3 POLR1D RAD1 SNRPD1 CABP4 SPDEF HERC1 HRG ARHGAP4 OSGEPL1 RASL10A FOXN3 CD209 SBF1 DPH2 ZRANB1 PLOD1 NKX6-1 NRIP3 SH3BP1 TGIF2 KIR2DL4 MLPH IKZF5 UPK3A COL4A1 OAT FAM3D SH3GLB1 PGAP1 CNOT2 SLC22A6 RIMKLB CAVIN1 KANSL2 RNF19B LMAN2 C2orf68 OCRL PDX1 CRABP2 USP5 COX4I2 CD34 REV1 MICAL3 CSNK1D NFKB2 USP33 ZNF609 GID8 KCNB1 IGFBP3 EBAG9 MARK3 CPQ IL2RG CACYBP TRIM29 VANGL2 NUP88 CNMD SHANK2 ARHGAP18 LDB1 MYADML2 LEMD3 ITPR3 TSPAN1 MBD1 SETD4 SLAMF8 LAMP1 KRT14 MTNR1B TXNDC12 FCER2 KRT4 ANGPTL7 DNAJC6 LGMN UBA7 VAMP7 SF3B5 ATL1 RASAL3 GARIN4 FN3K KRT74 PRLR HS6ST1 NHSL2 MUC2 CXCR5 NUDT10 DOK4 FBXL2 SETDB1 OR4D2 DAPK3 GTF3C5 ALPP FGD5 DDOST RFPL1 SLC17A4 GNG4 CD1B ACTN2 TTC17 GDF9 HNRNPA1 IRAK1 SHOX2 DCAF4 PRSS8 BAIAP2L2 ZNF146 FNDC5 VWA5A

Column: 41419_2023_5788_MOESM3_ESM.txt--Unnamed_281
Caption: on five independent GBM expression datasets for all the human TFs [33] (Supplementary Table **S2**)  Supplementary Table S2
Genes (473): CRYBB2 TTLL3 NMRK2 GPATCH8 CMTM7 ZSCAN31 HNRNPC TFF1 BACH1 ATF5 PJA1 LRRC57 SLC30A8 SH3BP1 ATP5MC1 SP4 PDZRN4 KLK7 BCAR1 HNF4A DRD2 KRR1 LFNG PLA2G1B PITX3 PPIL2 PBK LMO4 ZBTB14 ARHGAP35 PHF3 SPIB AOPEP RORC CNNM2 RAB30 CCDC181 DEFA6 FUS C5orf22 TDRD1 PDCD1LG2 NOX5 DNAJC5G BTRC CLPS RENBP FAM110D NOX3 TCL1A TOP1 PRKCSH TCF12 DLL4 RFX1 CYB5R3 TNR NDST2 SIT1 FXYD4 KLC4 TACR1 TMUB1 PLAAT2 ADISSP DCAF8 SCARF2 TSKS ABCC3 GCNA SERPINB8 CIC METTL9 LAIR1 GPA33 C19orf47 CARD16 TAL1 EVX1 ACSS3 ENHO NUP160 TUBG2 CSRP2 MRPL39 CDKL1 RCN1 PTK6 TWF1 TLE1 GABRB2 NPHS2 GPR135 CFAP74 GUCA1B SMARCA4 GADD45B CCDC198 TEX11 TRIT1 MYOZ3 LRP5 POGLUT1 TRIM44 FGF18 SLC22A7 GAD1 PIGR AGO2 DISP3 SULT4A1 SLC19A1 KLF9 KIF26A SMAP1 INTS5 RAD54B SERPINI1 CXCR5 MOV10L1 CD209 TAF1D TMBIM4 SART3 FZD7 FAM161A MYO5C TLX2 SLC39A1 GPR12 ALMS1 SARS2 FDX1 MAP7D1 MRPL44 ERI3 TRMT6 FEZ2 TAF1 NCR2 SPINK2 CD5 ZNF93 GNG12 HBE1 ZNF3 IL3 LY6D CAPN12 HOXB9 FBRS HTR7 KIFC3 LRRC4B RNF17 DZIP3 CHST13 ONECUT2 VHL RANBP9 MBOAT7 CORO2B PLA2G2D FOXP4 PINK1 GTSF1L KLK10 UNC13C GATAD2B L1CAM CBFA2T2 EMC10 SMO HAUS5 LGR6 CNGA1 ALDH1B1 BORCS6 RSPH1 GOLGA7B WNT6 OR2S2 SHANK2 TRAP1 DDIAS CD300LB MMGT1 DERL2 CPXM1 FADD SETD6 ECT2 ILF3 FOXE3 MANF PLOD2 TSN DNM3 HSPA8 ITGB2 FRY OBSL1 EPN3 RAB14 SLC25A14 DCAF7 MUC2 H1-7 YES1 PCSK7 CBX2 OPRL1 TUBGCP4 NKX2-1 ATP6AP1 GP6 MSH6 WHR1 CCDC33 NANOG PERP RBMX2 RHBDF1 CDK5R1 TNFSF14 ITGB5 PKLR KRTCAP3 ADAMTS20 PKD2 DNAH17 KANK3 MST1R CNOT6 PCBD2 USH1C ZNRF4 FOSL2 SCAPER CCDC172 COL13A1 OXT HNRNPH3 SPINK4 SMS TUB NPW CRCT1 EMC6 GRID2 MORC3 PPP3CA ATP2A1 RNF150 AVP NACA GABBR1 ASF1A SIN3B CCKAR TRAF2 IRAK1 ATOH8 ELL DNASE1L1 HYCC1 ADAM18 PDGFC STX16 SACS HFE ARHGAP45 RNF14 TANC2 XDH ADAP2 RGS14 PPP2R5A CCL27 CRHR2 RBM39 KRTAP5-9 CD96 LARP4B SPAG8 CHAMP1 EBAG9 SERPINA4 UPK1A PANX2 PRP4K SFT2D3 WNK2 TCEAL7 SERPINA9 TTF2 SH3GLB1 KLHL40 IL17RA ARMC8 SULT1E1 PPCS LYLDT1 PSTPIP2 DAB1 AGA CMTR2 YWHAH MTA1 LAPTM5 TRPM6 PIGB UTRN ACSM3 SUSD5 ODF2 GNG10 RECQL4 IKBKB MUC3B GRIN3B MYCBP AR LDAH SEC61A1 SHISA2 CDHR5 CORT TRHDE KRT81 SHCBP1L DBN1 ABCB9 RHOH LILRA5 CHKA PLA2G2E CASP4 LGALS3BP ZNF785 TGFBR1 VBP1 CFTR GAS2L2 SPAST STRBP RNF170 GSK3A GPR50 RND1 GFUS GRM5 CCDC27 NR3C1 NUMA1 MAST3 DPP10 BFAR LSM7 ZNF184 LTBP2 GPC2 PEX3 C1GALT1 TXNL4B ZNF606 IL6ST MAP2K3 NR0B2 PDE7A PPIG CHCT1 RANGAP1 TAOK2 LAMB2 EVA1B KLK13 XPO4 RAPGEF1 HMGCS2 SLC16A1 CENPT BMP3 SLURP1 RNF135 SBSN ZFAND2B GRM4 SOX21 LECT2 CSRP3 LAMA1 MMP14 UBXN1 BRCA2 SSTR3 GAMT ABCD1 PI4K2B RPL30 ELFN2 GALNT8 SRGAP2C TEKTL1 TOGARAM1 CD9 TIMP1 SH3PXD2B POMC TBC1D30 ZBTB32 CD40 WDR33 CD93 SCGN CPN1 TMEM161B UBA6 NFKBIZ BANP GPR20 OGDH TP53I11 IRF6 RCOR2 PDCD6IP ZNF652 EPHA1 LSP1 CDC42SE2 PLAGL2 PPP4R4 PCED1A RNPEP PROZ TENT5C FAM20A MED20 EIF2B2 PAFAH1B3 MFAP1 RGS11 GRM6 S100A14 PTPN9 ERBB3 PREX2 PEX5L RND3 H2AP DCAF11 CIAO1 CBLL1 TFR2 SLC17A2 PHF2 MTMR1 ADGRF1 CFAP47 SIX5 LAMA5 PDCD6 BNIP2 SMG1 LRRC43 MAU2 PLEKHA1 ARHGEF6 CST8 CIAO3 CIB3 WIPI1 SNX13

Column: 41419_2023_5788_MOESM3_ESM.txt--Unnamed_282
Caption: on five independent GBM expression datasets for all the human TFs [33] (Supplementary Table **S2**)  Supplementary Table S2
Genes (472): TTC3 PLSCR4 KHDRBS2 PPP1R3D EIF3F FKBP11 SFRP4 ANKLE2 EPS8L3 ZNF771 EPN3 VIPR2 SPTB DNAJC6 CYYR1 RNF8 GMFB USP29 CD38 GNL3L KLHL22 SALL2 PARP8 RABGGTB ITK ABI3 MROH7 NR1I2 SLITRK1 TPRA1 CD200R1 CATSPERB ELAVL2 STRA6 RS1 PLAAT2 PRR12 P2RX5 SSTR4 CEP250 DDX52 PPM1E LAMB1 TICAM1 CDV3 AGFG1 PPIL2 RXRA CPSF3 CARMIL2 LHX5 TNK2 TTC12 UPK3A POLH NEK9 STAU1 MAP2K2 WNT8B RFNG KLHL11 NET1 VARS1 INF2 SAR1B P2RX2 CD300LF ARHGAP15 SPINK5 WDCP TTF2 SPP2 RABL6 SLC25A32 GIP EAPP NCR3 PRKDC HOXC12 IQCN SLC7A1 CYTH1 TCAP NADSYN1 RDX DPP10 SNAI1 SLC23A2 GPS1 EPRS1 CASP5 FAM222A FASTKD4 ATP2B3 NFE2L1 RNASE3 TERF1 CLTCL1 CRTC1 CFD RUSF1 SPATA32 CEP57 RRP9 E2F4 PANX2 C22orf15 INTS7 LGALS13 QSER1 MMUT ACADVL DMBT1 RXYLT1 ZDHHC22 PXMP4 SLC7A7 FGF16 MTHFD1 PDCD6 EIF6 UTP23 PUM3 FNBP4 AAR2 GJB5 RAB29 COIL TRIP10 MRPL4 LIMD2 MRFAP1L1 GLYAT ATP2A3 NR2C2 EIF4G3 MED13 CNR2 CNTROB TACR1 ACTA2 DIO3 CHAD DSG3 ANP32A SPACA3 MYRIP CELF5 SHPRH GPR65 PKLR XAB2 MRPS12 CCDC9 TMCO1 OR51B2 SEMA3F NCBP3 TAS2R9 ALOX15B ESPL1 ST14 RALGPS1 BTNL3 FBXL8 VCF2 LY6K NRG2 PSME3 PRPF19 RINT1 BAZ2A NTRK2 CDK13 ARHGDIA CRX LYN PLCB3 GPX7 HS3ST5 DDX42 TEF HTATSF1 PCYT1B ARSJ REEP1 B3GNT8 DNAJB14 SHC1 CDHR5 GOPC USP5 TXNDC16 CD6 BPIFB6 RNF133 TIAM1 SPDEF HPCA SERTAD3 ZNF302 TUBA8 BCL3 MSL1 PLP2 HYAL1 KLHL21 RFC1 PKP4 NRP1 GEMIN4 ZBTB7B TNFRSF19 CRAMP1 DNASE1 EEF1D SKAP1 OGFOD1 RANGAP1 PSMB9 KRTAP7-1 PTCD3 SCN4A KANSL1 POLR3C FOXI1 KANK2 ARF4 GRM7 KCNE1 HEXA WSCD1 C11orf42 TCP1 SLC22A8 CHD7 TDRD10 LRCH2 KLK4 ANKRD10 RORC USH1C TAF7L CYFIP1 ZBED5 SIAH1 C1orf105 PRKCE PAPLN USP42 INTS8 ZNF627 TRIM10 TGM3 TARBP2 PHIP ARHGEF16 TRA MEX3C FXYD6 DNAJC5 TCL1A PDE3B PSG3 GJC2 KLK2 ZNF217 PSG2 OVOL1 CTRL CAND2 GABRB3 PSG9 GRM6 GOLGA5 SEC31A FAM133A CD4 USP13 IRF5 TNFRSF10C AFG2B NEUROD4 GNAZ SSX1 PPP2CB RGS12 RNF186 NOTCH3 AKAP6 MOB3A GNAI1 AGBL3 NRIP1 SUN3 SPAG4 OBP2B FBP1 DHX15 WASHC4 WDR7 TPSG1 PIK3C3 LECT2 FNBP1L ZNF93 KRT74 TIMP1 GPR34 TRAPPC1 ARFGEF1 BRIP1 SURF6 SLC1A3 DNM2 SERPINB10 SIVA1 RPL3 CRY2 DRD5 SLC24A1 PPP1CC CRB1 GRIA3 BMPR2 OR8B8 PPAN DYRK1A PLPP3 MED20 KLF3 AZU1 CCDC86 PRR23E GCG NR0B2 UPK2 POLE3 CDCA7 APOA1 KYAT1 KCNJ10 KLC4 TTYH3 PLA2G2D MFSD12 IL17D PHLPP2 ULK2 APC SSTR3 TMED5 USP12 STX11 SMYD2 FGF5 MEN1 ANAPC13 XCR1 MCF2L GPR15LG SERPINB12 EDRF1 CD302 NMUR1 OBSCN MVK RARA PLAU CLDN19 DOCK2 GGT1 CRYAA MEGF11 NPHS2 SLC35F6 HIBCH CD83 DNAH1 CCDC17 DAPK1 LRRC8A SZT2 NF2 C8G KLK13 LSS SEMA3G INTS5 LHB RNF17 SLC25A21 RPS6KA6 COLQ ATXN2L HNF4A RARB ZNF630 ZNF350 CRLF2 AMBN PSG6 PPP1R14D ZNF496 SUPT4H1 SRSF7 ASB1 ZFP36L2 TM9SF3 TSGA10IP PCDHB5 KMT5B SPTBN4 MMP19 TSTD2 USP9X MUC5B TNFRSF25 CBLN3 ZNF585A PEAR1 PDE4A PPM1B RDH5 TOMM70 CASP4 MRPL48 TLN2 HOXB5 TACSTD2 RBMX2 PTGDR2 AMN UBE2G2 RASSF7 CCKBR KAT5 RAPGEF1 VTCN1 CCL16 IFNAR1 TRIM15 OSBP MROH8 RUNX2 RLN1 UNC50 UBE2D3 NSD2 PYGO2 LBP RPL13 GADD45B CD14 MED7 IGF2BP1 PNMT SPINK4 SPPL2A KDM6B NUP54 ZNF346 BCL2L12 TRIM21 ERBB3 NCALD AIRE TTC33 RBM38 KLK3 COX6B2 NFE2L3

Column: 41419_2023_5788_MOESM3_ESM.txt--Unnamed_283
Caption: on five independent GBM expression datasets for all the human TFs [33] (Supplementary Table **S2**)  Supplementary Table S2
Genes (458): H3C11 ZNF574 LRRC74A IDUA LETM1 VGLL1 TCP11 FSCN2 HYAL4 MICALL1 IP6K1 PTRH2 FUCA1 IGF2BP1 NCR2 NUMB SOSTDC1 GPX2 ASF1A LYPLA1 NR2F6 ZNF706 TMCO1 GATD3 PUS7L RTKN2 ACAA2 SLC28A3 PIGW CRP SLC25A23 PICALM GPR161 ATAD2 G3BP1 DNM2 PHLDB1 ATP2B3 MARF1 RYR2 GDPD1 RTEL1 SULT2A1 HPS5 IL6ST WASL PRPSAP2 TTC3 MVP XPNPEP2 PPP2R2B IFNGR2 FMR1 MIB2 RASIP1 BCLAF1 PPP1R10 TFAM PGBD1 TRIM6 TSBP1 CBL CFAP74 GPBP1L1 PAQR8 SULT2B1 ERI3 ARHGAP31 HCFC1 MTIF2 B4GALT3 MAPK8IP1 CALY CRYBB3 RNASEH2B SLC66A1 STAT5A USF2 EXOC3L2 WFIKKN1 KRT18 RIPK4 MICAL3 ZNF318 STAT5B KCNC4 FUBP1 TYMP ARR3 TPSG1 E2F4 HMHB1 SPOCD1 FAM181A UIMC1 BORCS6 TAL1 LHX1 BACH1 ARVCF PIK3CG MLF2 CEP95 PTGER3 ZER1 ZNF506 SPTBN1 DBR1 POLRMT CORO2A ALOXE3 LILRB3 EPS8L3 TFAP2A NHERF4 SYNRG FAM3A NR5A1 CNR2 TNFRSF13B PLIN1 SPRR1A UNC79 UCP3 YIPF5 LAIR1 SLC39A6 ECE1 NMUR2 PPP6R1 YLPM1 FOXN2 MCUB WFDC9 ACACB RFX7 FAM151A ASH1L UBE2E1 CSF1 DHRS2 KRT34 PLSCR1 CFAP410 CLEC11A XPO7 TFAP4 EPYC TM6SF2 B2M TNFRSF25 CENPB EP400 SLFN13 MTSS1 TCL1A TADA3 GIMAP7 NRL KCNN3 ATRX PTGIR MS4A4A CDC42EP2 NCOA6 SERPINB13 WFDC12 PGAP6 USP6 OR1C1 CREBBP NDUFA3 TCF12 RABEP1 CNNM3 ASIC3 KLRG1 DYNC1LI1 LRCH2 VKORC1 PPP1R14B TMEM132D TOMM20 MANBA GREB1 DSG1 HNF1A HCRT CALD1 STAU2 SOS2 ZNF44 LAMB2 PRMT2IP CSF3R PKDREJ VPS9D1 LUC7L PRDM14 GFRA3 POU5F1B BPIFA1 ATP5MC2 INSL3 ARPC2 PIK3CD ZNF711 ASCL2 PARP11 PTCD3 OSBPL7 ENAH GSDME HS3ST6 RERE C1RL ZNF324B S1PR4 GARIN3 GLRX PLPPR2 GRWD1 ACAD10 CHIA WASF1 GARIN4 TADA2A KCNK17 PSG3 RFX4 LUC7L3 NFKB2 DRP2 SUCLG2 TRIM67 TEKT5 PAAF1 CDK14 GP1BB SF3B1 TAGLN3 NUP50 GRID1 SLC22A13 BAG5 GRIA2 LIMS1 RPL15 TMEM140 PKNOX1 LMTK1 COQ8A PLAAT2 CDHR5 IFT122 SPMAP2 JRK RPE ZNF559 PLOD3 ANKRD13C SPINK5 FAM110B KIFBP HIC2 TMEM39A CNN2 TAB1 BSN KANSL2 BRF1 RCC2 KHNYN EPOR FGL1 KITLG SPOPL ZNF276 MTX2 SCT CD79A AMHR2 HOXB8 MLANA OSTC BATF3 NUMA1 TBX4 ITPRID2 TBCA PLOD2 LIG3 DYNLT3 HTR1E ERBIN VWA5B2 HNF1B PNLIPRP1 SLC2A5 CEND1 INPP5K MFN2 FGF3 MYBPC3 SENP7 GRB10 ZNF397 MTMR9 POLR2G OBSL1 PRKCSH STAT6 SPIRE1 DNAH3 SSTR3 TMEM45A IL31RA RUNX1 CEMP1 ANK1 DIP2C RTN1 ZNF768 MYO10 MYO1C CAMLG ZZEF1 SIRPB1 NFIC STX18 EDRF1 CCDC198 SYNE1 SLC7A1 EPN3 NIBAN2 GNAO1 WWC2 TSC22D1 SCN8A CUL4A ITGB3 KCNK6 RBM43 TGM3 GRM8 ALG9 USO1 STXBP4 SERTAD1 TG CTSG SPATA25 PSMC2 KMT2C DHDH YARS2 FGF5 IKZF2 RARB CDK2AP1 SLC71A2 CDH7 WDR48 SDC3 PHF23 EXTL3 CNGA4 RUNX2 TKFC PRPF40A BAG3 CEACAM1 ZNF771 NCBP2 SYAP1 HUWE1 ODAD2 MAP3K13 CLDN16 PDS5B PPP1CB PTGR3 OR2F1 GLCCI1 IKBKE ADIPOR1 LDB3 TDG TM2D2 SCAMP3 ETV4 CTSE TMA16 KLK2 LEP CASP1 FIZ1 CNMD USP5 PYDC1 ZXDB KLF9 CHIC1 CD3D GMEB2 TNS4 CDC5L AGFG2 SPRY4 POLR2K SEC31B FKBP8 APPL2 PLEK TPRKB LGALS14 PATZ1 CLEC4M VSIG1 PSG5 PIGQ LILRA5 TAGLN IQSEC2 DSCC1 CD58 B3GNT3 WNT8B RAP1GAP2 NLRP10 ANO9 ZCCHC18 CCDC63 ATG13 SLC4A9 GALNT7 SKIL PRICKLE3 TNFRSF10C CCR8 PPCS PRKCI CMA1 CPSF3 SUMO1 VPS50 POLL FAM219B ASB12 AATF TAF10 NSD2 APOL5 ZNF585A USP49 EIF1AY WNT11

Column: 41419_2023_5788_MOESM3_ESM.txt--Unnamed_284
Caption: on five independent GBM expression datasets for all the human TFs [33] (Supplementary Table **S2**)  Supplementary Table S2
Genes (455): GREM1 CFAP410 AKR7A3 ST3GAL4 PAK6 AKAP13 TRPS1 ZC3H3 AKAP17A RNF6 PRG3 ITPRIP PPP1R37 KIZ IL1RAP WDHD1 IQCF6 TGFB2 PYY ITPR2 MTMR4 UBXN10 VPS37C POU5F2 PTPRB NDEL1 MARK2 SLC5A7 SPRR2B VIPR1 LHX5 TSPO PNKD NAA11 LAMA4 FGF2 CDYL ODC1 MAN2C1 TXNDC16 PRSS33 NAT1 PCBP1 GSDME ENPP7 MYOZ3 SLC45A3 SPTLC2 XPO4 SCML2 PLA2G5 RGMA NCR1 CSNK1G2 GARIN3 TNPO1 SERPINA10 GRM4 TEC NRL IL10 CKAP2 CDSN DEFB119 RHO NCBP2 NOX1 B4GALT1 MMP2 SEC14L1 SHPRH JRK KIF2A TAF8 GNL2 GTF3C5 RTRAF PSTPIP1 PNMT CCDC106 SLC1A6 LIN9 APLP2 TRIP4 DMRTA2 THAP2 KDM2B MSL2 PLSCR3 MAT2A SUCLG1 EML5 TRIT1 PNLIPRP1 CLCN7 CCDC9 ZKSCAN2 SPIN1 PAK3 JAG2 PSMC6 L3MBTL1 AUH FXYD6 ODF1 TCF3 COL6A2 TAF1C GRHL1 TEX11 PHF23 MAU2 SCN2A CRYGA PRKAB1 DCTPP1 EPHA1 SPN IFNA2 TH PSMA8 KLF16 COQ7 SH2D1A NPHS2 H1-7 SLC35B4 SLC52A2 DSC3 APOBEC2 MAG AMHR2 TXNL1 CDH10 BMP10 RPGR RAB3C VPS33B TULP4 LGALS4 RXFP3 CACNA2D1 PGM3 H1-1 RAB6A ZNF532 CCNT2 SIX4 CCDC32 UNC5A RALGPS1 GPSM2 ADM2 OPRPN SRSF6 BAMBI C2CD4B SLC17A7 ELL RCOR3 JADE2 TEKT2 TNFRSF8 SPATA31H1 FGD3 ARHGEF12 RRAS DPP7 PHC2 VTA1 ROCK2 CAMK2A SLC34A3 MRPS26 CLASP2 SP7 ZNF626 UMOD UBXN6 KIF15 TMEM70 C2orf72 MTMR8 TWSG1 TMPRSS15 SYT15 ENG PRRC2A LEFTY1 CMTM6 NSUN7 DCP2 TBCD HNF1A CDH11 EQTN MIP LMNA PDGFB CDC27 ZNF566 CHIT1 FXR2 CLDN18 SOX15 AMBN TNNT3 KNG1 GTSF1L DYNLT3 CLIC1 RNF151 PHACTR4 ACKR1 CALCA SPEF1 SERPIND1 EVPL CEACAM4 XPNPEP2 RPL30 TNFRSF13B IMPACT SH3YL1 PPP1R3F CCDC28B ZNF783 TAS2R4 SNRPE FOXN3 INSL3 SCPEP1 ADAMTSL5 ADAMTS15 R3HCC1L MROH2A SCN1B THRB CAMTA2 PLEK2 RELCH F10 GJA8 ZNF785 NRBP1 ZNF20 PNPLA2 KLHL11 OBP2A EHD2 CEP57L1 FSCN3 CALCOCO2 HSPA5 M1AP CEBPD EP300 C14orf180 MKS1 MICU1 SGO1 CXCR3 JAM3 PIGR ZNF311 ZNF638 THRA LAMTOR2 PBX2 HMX1 PPP6R2 ARHGAP30 LMAN1L SMARCA4 HOXC8 SUB1 KCTD10 GAR1 RALGPS2 TBC1D22B C8orf58 PUM1 ACTN1 PPP1R12C NEK1 PRDM13 ARMC7 MCM10 EXOC7 CUL5 BLVRA CDC25A CRP MLXIP MACO1 DCAF8 PFAS GRIN1 CHD4 EFEMP1 STAT5B SF3B1 TNFRSF10D TMCC1 RSRP1 TNFSF14 APBB3 CRYAA TADA2A LGR5 CHST7 PRKCZ LPIN3 DRAM1 NDRG3 TMEM229B IRX4 NOP10 S100A10 SRGN MUC5AC PCDHA10 UQCRB SPP1 MRS2 RASA3 TLCD3B MR1 TERT S100A11 TLE1 LCP1 KLK5 KAT6B ROM1 AAAS LAMB1 PLEK SPATA25 ST3GAL2 ACVR1 CLIC3 ADAMTS1 LGALS8 GRIN2B TADA3 IL5RA ZNF639 DRP2 OXTR GMPPA SOCS3 HTR2A G6PC1 CCL11 TBX2 ITPKA NPRL3 RPS6KA6 LRRC37B NPC1 TINAGL1 GPR65 DDN ECE1 ETAA1 CFTR GLRB ATP4A CD1C ZNF528 PMP22 SYPL1 JMJD6 CEACAM19 TSLIG1 NEDD4 POU6F1 TTC33 CTSG MTA1 CSRNP3 PRMT2IP ACAP2 SEC22C TBXT ARMC6 SF1 LARP4 UBQLN2 KIAA0040 TRIM36 AHSG RLBP1 SETDB1 ZBTB40 KDM2A HMG20B CPXM1 TEKT5 CKS2 PLA2G4C GRK5 MRPS2 GRP STEAP3 UBE2J1 GAB2 S100A3 SLC22A7 RAC3 SIPA1 RCBTB1 IL20RA ARHGAP21 MED31 VAMP5 TPP2 SLC30A8 PRPF38A MYF6 SPTBN5 CHRNA2 TBC1D2B GRID1 AMMECR1L DNAJC28 ANGPTL1 CFHR5 SLC36A1 PPP3CB RAB2A CANX ENTREP3 RYR2 USP49 SSTR4 FOXN4 RUSF1 PRPF38B FBXO5 SLC7A5 SPTSSA RRP15 VAT1L ERN1 P3H1 SPRR3 TEAD1 YWHAH PIK3C2A TFAP4 BTRC BMP1 STAT2
